Paper: PMC3527363
Source: Rummagene, which extracts columns of genes from supplementary tables. Genes are given as human symbols even where the study used another organism, and not in the table's order.

Column: srep01011-s2.xls-Sheet1-Unnamed_1
Caption: Supplementary InformationSupplementary Table S1
Genes (142): ACP5, ACVR1, ACVR2A, ACVR2B, ADH1A, ADH1B, ADH1C, ADH4, ADH5, ADH6, ADH7, ADRB2, AHSG, AKR1A1, ALDH2, ALDH3A1, ALDH3B1, ALDH3B2, ALOX15, AMBN, ANKH, ANKRD11, ASPN, ATM, AWAT1, AWAT2, BCOR, BGLAP, BMP2, BMP2K, BMP4, BMP6, BMP7, BMPR1A, BMPR1B, BMPR2, CA2, CALCA, CARTPT, CD276, CD38, CDIPT, CDX1, CHDH, COL1A1, COL2A1, CTNNB1, CTSK, CYP27B1, DCK, DGUOK, DHRS9, ECM1, EIF2AK3, ENAM, ENPP1, ERCC2, FAM20B, FBN2, FGF23, FGF8, FGGY, G6PC1, GHR, GPNMB, GPR55, HNF1A, HOXA11, HOXB4, HOXD11, IAPP, IFITM5, IL7, INPP5D, ITGB3, KL, KLF10, LEF1, LRP5, LRRC17, MC4R, MGP, MINPP1, MITF, MMP2, MTOR, NCDN, NDUFA10, NF1, NOX4, NPR2, OSR2, P2RX7, PAX1, PIK3C2A, PIK3C2B, PIK3C3, PIK3CA, PIK3CB, PIK3CD, PIK3CG, PKDCC, PLA2G4A, PTGR1, PTGS2, PTH, PTN, RAC2, RARG, SBDS, SFRP1, SFRP2, SKI, SLC34A1, SMAD3, SOX9, SPP1, SPP2, SRC, SRGN, STATH, SULT1C3, SULT2B1, TFAP2A, TGFB1, TGFB3, THBS3, TK2, TNFRSF11B, TNFSF11, TPP1, TRAF6, TRRAP, TUFT1, UCK1, UCK2, UCKL1, VEGFA, WNT10B, WNT11, WNT4, ZNF675
